Paper: PMC12307585
Gene lists read by software from the paper's tables and supplementary files (Rummagene). Names were converted to human gene symbols, whatever the organism studied; row order is not kept.

Column: 41598_2025_5532_MOESM1_ESM.docx-0-Gene
Genes (20): ARNT, CAMK2B, CDKAL1, CDKN2C, CPA1, CR2, EPC2, FAF1, GCK, HDAC9, IGF2BP2, MACF1, MDM4, PLXND1, POC5, RANBP3L, SDHAF4, SENP2, UBE2E2, ZFAND3

Column: 41598_2025_5532_MOESM1_ESM.docx-0-Gene_1
Genes (30): ABO, ACP7, AP3S2, APOE, ARAP1, ARID5B, ATP2A3, CMIP, GIPR, GRK5, HIGD1C, HMG20A, HSD17B12, HUNK, IL17REL, IL2RA, KCNQ1, MRPS35, MYO5C, OAS1, PIM3, PTEN, SLC16A11, SNAPC2, TCF7L2, TM6SF2, TSHZ2, ZC3H4, ZFHX3, ZZEF1
